Gene lists read by software from the paper's tables and supplementary files (Rummagene). Names were converted to human gene symbols, whatever the organism studied; row order is not kept.

Genes (31): ADCY2 ADCY5 ADRB2 BBS10 CEP55 CKS2 EEA1 ENTPD2 IL1R1 LRRK2 LY96 MAPK14 MCC NF1 NME4 NSF POLR1D PRKACG PTGS2 RAB10 RAB14 RABEP1 RAPGEF3 RASA1 S100A8 SNAP23 SOS1 SPRED1 STX7 TLR4 UBE2T
Column: Table_1.XLS-Table_S4-Node_Edge
Caption: performed to analyze the biological functions and pathways involved in the 339 common DEGs (**Supplementary Table S1**)  Click here for additional data file

Genes (30): ADCY2 ADCY5 ADRB2 BBS10 CEP55 CKS2 DTL EEA1 ENTPD2 GTF2E1 IFI44L IL1R1 LRRK2 LY96 NF1 NME4 OASL PNO1 PRKACG PTGS2 RAB10 RAB14 RABEP1 RAPGEF3 RASA1 S100A8 SOS1 SPRED1 STX7 UBE2V2
Column: Table_1.XLS-Table_S4-Unnamed_1
Caption: performed to analyze the biological functions and pathways involved in the 339 common DEGs (**Supplementary Table S1**)  Click here for additional data file

Genes (30): ADCY2 ADCY5 ADRB2 BBS10 EEA1 ENTPD2 GTF2E1 IFI44L IL1R1 LRRK2 LY96 NF1 NME4 NSF PNO1 PRKACG PTGS2 RAB10 RAB14 RAPGEF3 RASA1 RMI1 S100A8 SNAP23 SOS1 SPRED1 STX7 TLR4 UBE2T UBE2V2
Column: Table_1.XLS-Table_S4-Unnamed_2
Caption: performed to analyze the biological functions and pathways involved in the 339 common DEGs (**Supplementary Table S1**)  Click here for additional data file

Genes (30): ADCY2 ADCY5 ADRB2 BBS10 C1GALT1C1 CEP55 DOCK4 EEA1 IL1R1 LIG4 LRRK2 LY96 MAPK14 MEF2C NF1 NSF PIGM PNO1 POLR1D PRKACG PTGS2 RAB10 RAB14 RAPGEF3 RASA1 SNAP23 SOS1 STX7 TLR4 UBE2T
Column: Table_1.XLS-Table_S4-Unnamed_3
Caption: performed to analyze the biological functions and pathways involved in the 339 common DEGs (**Supplementary Table S1**)  Click here for additional data file

Genes (30): ADCY2 ADCY5 ADRB2 AIM2 DOCK4 EEA1 FCHO2 GTF2E1 IL1R1 IL6R LRRK2 LY96 MAPK14 MEF2C NF1 NSF POLR1D PRKACG PTGS2 RAB10 RAB14 RABEP1 RAPGEF3 RASA1 S100A8 SNAP23 SOS1 SPRED1 STX7 TLR4
Column: Table_1.XLS-Table_S4-Unnamed_4
Caption: performed to analyze the biological functions and pathways involved in the 339 common DEGs (**Supplementary Table S1**)  Click here for additional data file

Genes (30): ADCY2 ADCY5 ADRB2 ATF1 CYP1B1 DOCK4 EEA1 FCHO2 GTF2E1 IL1R1 IL6R LRRK2 MAPK14 MEF2C NF1 NSF OR5M11 POLR1D PRKACG PTGS2 RAB10 RAB14 RABEP1 RAPGEF3 RASA1 S100A8 SNAP23 SOS1 STX7 TLR4
Column: Table_1.XLS-Table_S4-Unnamed_5
Caption: performed to analyze the biological functions and pathways involved in the 339 common DEGs (**Supplementary Table S1**)  Click here for additional data file

Genes (30): ADCY5 BBS10 CD24 CLEC9A CWC27 DOCK4 EEA1 FCHO2 FERRY3 HNRNPA0 LRRK2 MAPK14 MEF2C MYH11 NF1 PIGM PIGN PNO1 POLR1D PRKACG PTGS2 RAB10 RAB14 RAPGEF3 SOS1 STX7 TLR4 TMEM165 TRMT1L TXNDC15
Column: Table_1.XLS-Table_S4-Unnamed_6
Caption: performed to analyze the biological functions and pathways involved in the 339 common DEGs (**Supplementary Table S1**)  Click here for additional data file

Genes (30): ADCY5 ADRB2 ATF1 CLEC9A CYP1B1 DOCK4 EEA1 FCHO2 GTF2A1 GTF2E1 IL1R1 IL6R LRRK2 MAPK14 MEF2C NF1 NSF OR5M11 PNO1 POLR1D PRKACG PTGS2 RAB10 RAB14 RABEP1 RAPGEF3 RASA1 S100A8 SOS1 TLR4
Column: Table_1.XLS-Table_S4-Unnamed_7
Caption: performed to analyze the biological functions and pathways involved in the 339 common DEGs (**Supplementary Table S1**)  Click here for additional data file

Genes (30): ADCY5 BBS10 CD24 CLEC9A CWC27 DOCK4 EEA1 FCHO2 FERRY3 LIG4 LRRK2 MAPK14 MEF2C MYH11 NF1 NSF PIGM PIGN PNO1 POLR1D PRKACG PTGS2 RAB10 RAB14 RAPGEF3 SOS1 STX7 TLR4 TRMT1L TXNDC15
Column: Table_1.XLS-Table_S4-Unnamed_8
Caption: performed to analyze the biological functions and pathways involved in the 339 common DEGs (**Supplementary Table S1**)  Click here for additional data file

Genes (10): ADCY5 EEA1 LRRK2 NF1 PRKACG PTGS2 RAB10 RAB14 RAPGEF3 SOS1
Column: fnagi-15-1071391.nxml--Gene_Symbol
Caption: that the purpose of assessing brain state can be achieved by detecting blood-related indicators (**Table 2**)  Key gene validationEEA1NF1RAB14ADCY5RAPGEF3LRRK2RAB10SOS1

Genes (8): ADCY5 EEA1 LRRK2 NF1 RAB10 RAB14 RAPGEF3 SOS1
Column: fnagi-15-1071391.nxml--Gene
Caption: that the purpose of assessing brain state can be achieved by detecting blood-related indicators (**Table 2**)  Key gene validationEEA1NF1RAB14ADCY5RAPGEF3LRRK2RAB10SOS1

Paper: PMC10008874
